Paper: PMC4361543
Gene lists read by software from the paper's tables and supplementary files (Rummagene). Names were converted to human gene symbols, whatever the organism studied; row order is not kept.

Column: pone.0120361.s003.xls-Sheet1-BRCA
Caption: KIRP, 53 genes in LUAD, 508 genes in LUSC and 701 genes in READ (**S3 Table**)  The list of differentially methylated genes.(XLS)  Click here for additional data file
Genes (486): PCDHGA12, GPR143, LDHAL6A, ZNF536, BPIFA1, PROX1, TRIM74, TNR, PSG3, GRM1, DEFB105A, RIMS3, CIDEA, ZIC5, TMEM11, VXN, ASB16, FSHB, S100A12, BHMT2, ABCA8, CBLN1, SPRR2D, TPO, SOX1, ACVR1, FAM193A, IFNA8, KRTAP19-2, NR5A2, MORC1, RDH5, MACROH2A1, LEFTY2, IL22, OR6A2, CSAG2, SLC25A18, ZNF177, CAVIN2, LCE3C, TAAR2, ISLR, KRTAP19-5, MKRN3, RAB11FIP4, DEFA3, SNRPA, HOXA10, CFI, NLRP9, COL4A1, TEKTL1, CCK, OR10A5, IQCF2, NUCB1, H2AC6, DPYSL4, CD200, TMEM100, FBXL22, PLAAT5, CLEC4D, MT1G, PODNL1, REG3G, KIR2DL1, GABRB1, TMEM156, SULF1, QRFPR, KLK15, PHYHD1, STMN2, MBTD1, UBD, CFAP44, CMTM5, TFF1, TRIM49, ZNF593, PRRT1, ACKR1, BICRAL, FOXE1, IFNA1, GGT5, POU4F3, IYD, PYDC2, FAM135B, CX3CL1, HOXA4, ACOX2, CABP5, MCHR2, ZIC1, FBXO2, CALN1, SHANK2, SPARCL1, PAEP, PRAMEF2, LILRB5, FMR1NB, KLK11, RANBP1, NPBWR2, IRAG1, ATP1A2, STXBP6, EGF, CRYGD, LRRC7, SPP2, C1QB, PAX5, BCOR, MLC1, PMP2, SIGLEC7, SLC10A4, SLC5A12, HDC, GCSAML, TMEM134, NALCN, MRGPRX1, CEP76, MMP7, ENPP2, ADIPOQ, OLFM2, CPXCR1, LILRA1, FBXW10, SPRR1B, CCDC89, PPEF1, PRSS1, CD248, NFAM1, GAL3ST3, FES, SPINK2, FBXO17, PTPN20, DDX49, REEP6, MYH1, SYT3, PTPN5, RNF145, TMEM204, SPARC, GRM4, RIN2, YPEL4, NID1, OR1D2, FURIN, ALOX12, PCDHGB4, MMP26, DEFB118, UGT3A2, NPVF, ACOT11, KCNE3, LIN28A, CNGA1, ZNF454, NRN1, EMILIN1, RAG1, SCN3B, CD1B, COL3A1, IL18, MSC, ADORA1, GYPC, CHODL, MEP1A, PRSS55, FCRL2, NLRP11, TCN1, FLG, CPS1, BARD1, TNNT3, SNCG, PCDHB15, B4GALT6, OR3A3, DMRTC1, PLA2G2A, ADAMTSL3, GPR26, PPP3R2, IFNG, LSMEM1, RIMBP2, SST, KRT39, REG1A, LRFN5, CYP11B1, PCBP3, ZKSCAN7, S100A3, MARCHF1, PATE2, KIR3DL1, TCL1A, CYGB, SELENBP1, SCN7A, DEFB106A, CTSK, CDH4, POPDC1, KLK3, ANXA9, KRTAP6-2, GNA13, ST8SIA5, GPLD1, UCN, DEFB119, FEZF2, TMEM207, UGT2B7, GAGE4, JRK, KCNAB3, SCNN1B, PLAC1, KCNJ12, VWC2, LIMS3, IL23A, SRARP, SEC31B, FCGR1A, ID4, SCN4B, GPD2, FCN1, SPDEF, SLITRK3, TCERG1L, PRLHR, ZNF80, UNC5CL, HBG2, MAS1, OR5I1, TNFRSF8, CD1C, EFEMP1, HSPB6, LRIT1, HYI, PRSS2, CRCT1, PNLIPRP1, PCDHB5, TBC1D3C, SCG5, GBGT1, COG2, TAFA4, SLC6A13, RXFP4, FSD1, TRIML1, C22orf23, TAAR8, CFAP107, AKR1C4, MYH4, CLDN19, CIMAP2, GLI2, ECM1, BCHE, TRIM31, ACP3, KCNS2, ITIH2, KCNJ13, C14orf39, C16orf78, NPR2, LCE5A, F7, TLX2, ZNF560, OR5V1, ANKRD45, ANKRD33, CCL4, CYP11B2, HOXD12, CAMK2A, FAM167B, BRS3, TGIF2LX, HLA-DQB2, DYNC1I1, CRTAM, FGD4, MAGEB6, OR7C2, TMCO5A, IL4I1, PLEKHB1, MYO16, AHSP, SIRPD, PRKG2, ZNF502, IL20, UTS2B, OR8B8, TMEM179, AGR3, OR2H1, FXYD1, ZNF366, C2CD2, ZNF436, MPI, GTSF1, FAM222A, KIF12, TAAR6, CXCL1, POPDC2, BDNF, NUMA1, CATSPERT, MTNR1B, GNG4, KRT4, C6, B3GNT5, DPP6, BTNL2, NTF3, TAAR1, SYNGR3, CSTA, CUL7, LARP1, OR10J1, CXCL9, DDR2, TAGLN, CMKLR2, GJD4, EBF1, PAQR6, MIA2, OR12D3, OLIG2, HSD17B6, GPR83, ZNF280B, CD300E, HYAL2, CRNN, ADIG, PAX4, CDH5, MIA, HBE1, SPRR1A, FGF6, BCAS1, PRAP1, LIPE, FGF10, TAS2R1, OR1G1, TAS2R13, NGB, SPAG6, PRB2, LTC4S, TINAG, GALNT17, PTPRS, DNAH5, PCOLCE, RTL9, LRRC41, GATAD2B, KCNA4, HS3ST2, KCNH5, OLIG3, MYF5, RDH8, OR7A5, TANK, TRPM8, AHSG, MAGEA1, PHF20, NEBL, SALL3, TUB, SGMS2, IGF1, GPR142, WDR44, SSUH2, XDH, VAMP5, IGK, TMEM176A, MAGEA12, SOAT2, TSPAN18, KCNJ2, FUT5, SLC28A1, BLK, APCS, CD40, KRTAP13-3, MEOX1, DNASE1L2, TMEM184A, CHAT, LMX1A, MMP14, KIR3DL3, MAS1L, S100A14, ADCYAP1, GJA10, RNASE3, LRRC17, NBPF15, KCNK3, ACTG2, CDX2, TICAM1, SOX10, IL11RA, SLIT2, DPPA2, CLDN16, FGFR1, TIMM10B, TGFBR1, ACER1, SLC38A4, RS1, MAPK4, GRIK5, DEFB103A, CPXM2, GRM8, SLAMF7, BMP10, OR2S2, TMEFF2, RETNLB, BATF, FGF16, TNFSF18, FPR1, DEFA1, SIRPB1, FSCN1, ZNF449, SIGLEC9, MFAP4, CCL18, CAMP

Column: pone.0120361.s003.xls-Sheet1-COAD
Caption: KIRP, 53 genes in LUAD, 508 genes in LUSC and 701 genes in READ (**S3 Table**)  The list of differentially methylated genes.(XLS)  Click here for additional data file
Genes (551): NR1H4, C4orf50, KRT26, TRPC6, MAGEA3, ZNF606, PSG4, IQCF2, TREM2, SLC36A3, HSPB6, SH2D1A, IL25, SERPINA4, LILRB1, BHLHE40, HKDC1, AHSP, ITGAD, ADAMTSL3, IGK, PDE1B, SERPINB2, RAX2, OTOA, MRGPRX2, SLAIN1, CPO, EXOC3L2, CD1C, BMP10, A2ML1, SLC8A1, KRT33B, ATP4B, COL17A1, DNAJB1, ZNF43, OR7A5, LPAR3, SPAG6, MAGEA6, OR10A5, TP63, IL22, DNAJB13, SORCS1, FCGR3B, IRS4, TCN1, OR1D2, POU3F4, PAEP, KRTAP19-1, NPRL3, REG3G, SOX1, TAS2R1, PTGFR, GPT, GJA10, ZDHHC16, PDE4A, ZIC3, TNFAIP2, RFPL1, SIRPB1, ADAM29, CPXM2, CABP5, IL1R2, USH2A, SIRPD, MMP7, F10, CPS1, EVC, CEL, ATP6V1G3, PCDHB15, ZBTB32, ZNF80, SLC16A7, GABRG3, SRD5A1, QRFPR, SCGB1D2, KRTAP19-2, MYL1, SPRR1A, PZP, FPR1, LCE4A, RIPOR2, CLEC5A, MSR1, ATP6V0D2, STON1-GTF2A1L, IFNA17, IL2RG, SSUH2, ZNF512B, PRSS1, GLYAT, DBNDD1, ARHGDIB, TRPM8, AMT, FGF10, HNF4G, CYGB, OPALIN, HBB, KCNK3, TAP1, GPR26, GPX2, CHAT, CPXCR1, SLC36A2, FCGR3A, CHRNB3, XCR1, CXCL9, TRPM6, TSPAN4, TNFSF8, TMEM116, TNFRSF8, NR1I3, HOXC13, ATP4A, FBXO2, MOG, GZMK, CDA, CDH18, TRIM49, SLC4A11, AMPD1, KCNS2, TFDP3, RNASE2, DPYSL4, ACR, FOXE1, KRTAP13-3, PAPPA2, ATP1A2, ACSM2B, TBC1D3C, DNAI1, CYP4Z1, HOXD12, CCL18, MAPK4, KCNC2, HTN3, DTX1, APOBEC3A, DMRTC1, STMN4, MOS, SLIT2, NID1, GAPT, ZBTB46, ZIC5, PYDC2, SH2D2A, MAGEA8, OR12D3, RAB11FIP4, KCNK16, UBD, ADGRE1, FAM135B, ZNF436, MSC, KCNK18, BPI, PCDHB1, STK32B, IFNG, NOTCH4, CD300E, CST1, NODAL, NXNL1, FFAR3, MPDZ, GPR87, IFNA8, TMEM52B, NALCN, KLRB1, KLHDC7B, AMDHD1, STK31, CFHR5, SMR3B, SERTM1, SCNN1B, DEFB105A, TRIM31, SHANK1, OPN4, APOL5, GYPC, ITIH6, CCL1, CLEC4D, DYDC2, SLC49A3, WFDC12, STATH, OR1G1, NMUR2, APCS, SPATA21, UNC5C, SERPINB10, MRGPRX1, CLXN, IGSF21, RHO, C8A, PANX3, KRTAP15-1, SEPTIN14, LMX1A, KCNQ5, KRT20, SYN3, TRIML1, ECHDC3, KRTAP20-2, ASB5, LCE3E, PCDHB5, VTN, VWC2, LCN1, RBM46, C8G, CYP1A2, GYPA, PLP1, GRIN2A, FTHL17, PLCL1, SLC32A1, TMPRSS11B, FSHB, BPIFB3, IPCEF1, GC, MBL2, NKAIN4, DDX49, CD40, KIR2DL1, LRRC3B, ACE2, LDOC1, TAS2R8, MYOT, MIA, PVALB, KRTAP21-1, TEX29, SALL1, DPP6, GPR83, LCE3C, PCDHGA12, TRIM74, ADAM21, PAX4, HBG2, LIN28A, PCOLCE, GRM4, TSSK1B, TNR, GLI2, CLEC12A, ST6GALNAC5, LTF, ZNF454, RAI2, PDILT, SOX3, CCL20, PRSS2, SULF1, PRB2, NPBWR1, TLR7, GALNT17, OR5I1, LILRB5, MAFB, CCL8, ST8SIA5, KRTAP6-2, SLC4A1, KCNE2, STMN2, C3orf22, HCK, OR51B4, KRTAP22-1, HBE1, COL4A1, TUB, TMEM215, UCN, FHL5, C14orf39, GPR84, RNASE3, ARMC3, KRT27, FGF6, GRAP, TMPRSS11F, GYS2, CNGA2, PCDHGB4, ACP4, SLC22A6, CYP11B1, DEFB103A, LRFN5, DEFB126, VANGL1, DLC1, CARD14, ECEL1, CIMAP1D, IFNA21, ATP2B2, GAL3ST3, CD163, NUS1, MFRP, ZNF157, CTNNA3, SPINK7, ADGRG3, PROK1, LRIT1, ZNF560, SYNE3, CD209, SPRR1B, FMNL1, FCRL1, SCGB1D1, HS3ST2, KRTAP13-4, NTM, FAM9B, DCD, RUNX1T1, DEFB118, HPGDS, TMEM134, NGB, POU4F3, TMEM179, SLAMF7, POSTN, APOA2, ENPP6, G6PC2, ANKRD45, CD1B, KIR3DL1, POLL, DPPA2, OLIG3, ADGRA1, LILRA3, MSMB, SETBP1, GPR143, GPSM1, PTPN20, MAGED4B, CST2, CHRNA6, GSDMB, TIGD5, SPAG16, SIGLEC9, PDYN, CD86, ZNF480, SPRR2A, SPRR2D, KRTAP19-5, TGM4, LGALS14, NRG1, EDA2R, TNNT2, OR10J1, NLRP11, CNTNAP4, OLIG2, SEMG1, PCDH17, ANKRD1, EBF1, UNC5CL, GSTA3, SIM1, DNAJB8, CD80, NUP50, TEKTL1, KCNJ1, MCHR2, IMPG1, SPIC, UNC5D, SCN9A, PIPOX, ADCYAP1R1, PCDH11X, C1QB, MAGEB6, SLITRK1, CDC45, TCERG1L, FCN1, POPDC1, USP54, KRTAP9-3, OR1A2, BFSP2, OR2B6, BDNF, CEACAM1, CD53, PRAMEF2, TMEM129, DEFB125, SLC11A1, SST, TRIM51, TFAP2B, CNGB3, RFPL3, CIDEA, ODAPH, CHODL, ZNF75A, DEFA1, OR10H3, MMP20, TPSB2, PRDM7, ADCYAP1, SPRR2E, TAFA4, ENTPD1, OR5V1, NPBWR2, TMCO5A, SALL3, AKNA, KCTD1, DEFB129, ZBTB7B, RXFP3, ADGRG7, CHRDL1, KCNA4, MYH1, ARR3, BHMT2, ZNF280A, SEC31B, CYP11B2, MLN, PTN, WASF3, TMEFF2, MAGEA1, ANGPT2, IL23A, SSX4, CCDC27, GRIA2, HTRA4, ACER1, SCN4B, CLEC4M, GYPE, POP1, EFEMP1, CD69, CES5A, ABCA8, DEFB119, ASB17, GNE, CASP14, CFAP107, DNAAF1, CATSPERT, PCP4, SCN7A, CYP2F1, ZSCAN5A, ACMSD, ALOX12B, TNS4, STAP1, OR3A3, PSG1, ADAM7, TMPRSS3, UGT3A2, TRIM42, PGK2, FLG, KRT28, MMP26, BBOX1, BRS3, MYH4, CBFA2T3, FCGR1A, LACRT, FILIP1, PDE4B, ZIC1, IFNA1, LGI1, FEZF2, GPR42, CYP11A1, APCDD1L, TYRP1, KLRC1, ZP4, ZNF610

Column: pone.0120361.s003.xls-Sheet1-KIRC
Caption: KIRP, 53 genes in LUAD, 508 genes in LUSC and 701 genes in READ (**S3 Table**)  The list of differentially methylated genes.(XLS)  Click here for additional data file
Genes (128): TMPRSS15, NDP, MZT2B, POSTN, ITIH6, PLXNB1, SPAG6, CCL18, RPA3, KRTAP15-1, CFHR5, RNASE2, SIGLEC1, MRGPRX3, OR1A2, KCNJ1, ZNF177, GGT6, ITPRIP, RNASE3, SPRR2A, RCHY1, MBL2, PLEK, ZDHHC11, TSPAN32, ADGRG3, ZKSCAN7, FAM91A1, CNGA3, HBE1, GCSAML, EPPIN, ACSBG2, SPRR1B, ITIH3, APOBEC3B, SLC44A2, S100A10, VAMP5, RBBP8NL, ANGPTL1, MTSS1, LILRA1, KRTAP13-3, TSPAN8, LTC4S, ZIC1, BATF, CHI3L2, FSHB, CES1, FBXL22, ENPP3, SEMG1, ZNF438, DLC1, ATP6V1G3, UNC93A, BPIFB3, C3, SPRR1A, CD28, LCE2A, SOAT2, GUCA1A, PRLHR, TMC8, SCN7A, LYG1, CATSPERT, FAM110A, UNC13D, HBG2, CHRNA6, PRSS55, UBD, ZSCAN31, FBXW10, ZC3H7A, SGSH, ZNF560, LY9, SALL3, DISP1, GALNT5, CNGA2, MUC15, CHODL, NNMT, OR1G1, MS4A3, IL34, TAP1, KRTAP20-2, CP, TCERG1L, SPNS3, CARD14, TREM1, VPREB1, C1QTNF7, LACRT, TM4SF1, HTR2B, FAM167B, CBY2, CD84, IL18, PRSS1, CLCNKB, FASTKD3, EVI2A, DCD, C19orf33, THOC6, FBXO2, FCRL2, CLDN19, CLPS, ZNF454, ATP6V0A4, CD37, NR0B2, LCP2, FCRL1, FCMR, PCDHGB4

Column: pone.0120361.s003.xls-Sheet1-KIRP
Caption: KIRP, 53 genes in LUAD, 508 genes in LUSC and 701 genes in READ (**S3 Table**)  The list of differentially methylated genes.(XLS)  Click here for additional data file
Genes (65): APOBEC3B, FGA, ACSM2B, SGK2, SIGLEC1, SLC13A1, MACROH2A1, FXYD2, ODAPH, TMEM88, METTL4, HTRA4, UNC13D, GNRH2, SYTL1, ACOT13, TMEM156, S100A2, NEURL3, MMP7, CLRN3, HSD17B2, GPR87, SLC4A11, SLC22A11, TINAG, MAMDC4, SOAT2, SLC22A9, CCL14, SH3TC1, MAP3K7CL, TMEM139, ASF1A, KBTBD4, GCNT3, SHANK2, KRT81, KRT8, C19orf33, WHR1, ARID3A, RPA3, MASP1, LYST, NR1H4, TMEM204, HTR2B, EPHX1, TMEM184A, GFAP, SLC17A1, UNC5CL, CTSK, PRAME, THOC6, NAPSA, SLC28A1, S100A16, EVA1A, TM4SF1, VAMP5, LRRC17, ACMSD, SGSH

Column: pone.0120361.s003.xls-Sheet1-LUAD
Caption: KIRP, 53 genes in LUAD, 508 genes in LUSC and 701 genes in READ (**S3 Table**)  The list of differentially methylated genes.(XLS)  Click here for additional data file
Genes (52): BLZF1, HOXA4, STMN2, PLEKHA6, CLIC3, SACK1A, HOXD4, DNTT, PRSS55, TCN1, FAM110A, ZIC1, MGAT4A, SIM1, THOC6, FAM222A, SLC38A10, KRTAP13-3, MMRN2, CLEC1A, RNASE3, SOX1, TMEM156, COLEC10, CCDC81, SGMS2, LGALS12, KRTAP20-2, TMEM184A, RPA3, ANKMY2, KRT81, UNC5CL, ZNF177, ACSM2B, CEACAM19, SHANK2, MSC, HSD17B2, MYH4, TFAP2B, SPARCL1, SALL3, CNGA2, KRTAP15-1, SYTL1, PRLHR, TRAM1, HOXD12, TMEM88, ADAMTS4, USHBP1

Column: pone.0120361.s003.xls-Sheet1-LUSC
Caption: KIRP, 53 genes in LUAD, 508 genes in LUSC and 701 genes in READ (**S3 Table**)  The list of differentially methylated genes.(XLS)  Click here for additional data file
Genes (482): LRIT1, ANXA1, PAX4, AFF3, TCL1B, UNC5CL, CPA3, TMEM116, ELANE, OR2F1, GYPA, CHODL, SURF2, CBFA2T3, ATP6V0D2, HOXA3, SPARC, REG1A, SOX1, MT1G, TRIM29, ASAH2, NTM, RETNLB, IGF1, NKAIN4, KCNK18, WFDC10B, FCRL1, ST8SIA5, BTC, IL36R, PAEP, GJB7, LRRC74A, KRT27, XAGE5, ELSPBP1, GAPT, OR5V1, GCNT3, CHRNA6, GC, ZNF177, ANKRD45, SLC38A4, PRSS1, DEFA1, KRT8, SCG5, TFAP2B, MOCS1, LTF, BRS3, EIF4E, GALNT8, VPS52, FPR1, ZNF436, FURIN, CALHM4, CD1B, FGF6, ZNF454, KRTAP20-2, MAPK8, DSC1, MAGEA8, GRM4, TMCO5A, HLA-DQB2, XAGE2, HOXB2, TMEM59, MS4A12, ACP4, PCDHB15, CEACAM19, CLIC3, CD300E, MS4A4A, BPIFA1, CYP1A2, AGXT2, MUC17, BDKRB1, HLA-DRB5, ZNF536, MAGEC1, TGIF2LX, TM4SF5, MMP26, AMDHD1, IL36G, SLC16A7, DEFB103A, CD1C, DLC1, FOXRED2, PRSS2, PANX3, HOXB1, KRTAP6-2, FCGR3B, SOX15, GPR143, OGDH, CP, C6, NDUFA8, MAGEA3, ADCYAP1, FAM110A, COL9A1, C8G, TRIM51, OR5I1, NUP50, TMEM184A, SLC22A6, SYNE3, SIRPB1, GNG4, ALKBH1, IL37, DEFB118, DBNDD1, SLC20A2, SPAM1, CCL4, TPSB2, OBP2B, KRTAP13-4, MOS, ISG20L2, GRM8, OR3A3, DKK4, ADAM29, ERP27, TAS2R1, CCDC81, INSL4, KRT6B, DEFB126, CYP11B1, GCSAML, ERAS, CLC, GLI2, ZDHHC16, OR1G1, C22orf15, MOBP, WFDC5, MYL1, ZNF610, TSSK6, HOXD12, TRIM31, PLP1, DCD, AOAH, DPP6, MAGEA9, ZIC3, CCDC70, MAGEA6, MORC1, CD300C, CCDC47, OLIG2, ZNF117, GALNTL5, PCDHGA12, SCO1, SLC17A1, MYL4, CD84, ACER1, SLC39A2, WHR1, ZIC1, SLC38A10, CAPSL, HCAR3, PLCL1, IL23A, SOST, SIM1, CRYGD, BHMT2, DNAJA4, RFPL1, SHOC1, LAMB3, CBLC, STMN4, XAGE3, CNR2, B3GALT1, MAGEA1, TMEM154, DCST2, CES5A, LILRA1, SST, S100A8, KIR2DL1, TRIM49, CFAP107, RNASE3, H2BC11, SEMA4A, CYP11B2, MUC5AC, SLC49A3, TCN1, OR51B4, DEFB119, RNF126, CPXM2, MBL2, CROT, TNS4, PRB2, FCGR1A, KRT15, SLC4A1, EDA2R, ALDH8A1, TMEM138, GPR142, SYTL1, PFDN2, HECTD4, PRAME, PLEKHS1, GLIPR1, DNAH5, G6PC1, ZNF560, KRT24, UGT1A6, KLHDC7B, AKR1C2, S100A16, WFDC9, CLEC4D, ZNF280A, YTHDC1, FAM135B, TAS2R60, SEMG2, FAM124B, F10, SEPTIN10, GJB5, CST7, LCE1E, LRRC17, C8A, MED22, CFAP46, PYDC2, MRGPRX1, MKRN3, PHB2, DMRTC1, CD300LF, TRIP6, COL17A1, RIN2, CES1, OR8B8, IFNA8, NLRP11, ENPP3, ADGRG2, CDA, A2ML1, POF1B, DNAJB8, CPS1, LSP1, TNMD, C3orf22, ELMOD3, PNLIP, IGK, MSH3, XCR1, OR1A2, KRT81, CSTA, DBH, OR7C2, TRPV6, FCGR3A, INS, SPATA21, TMEM40, PGK2, CCL18, GAL3ST3, CNTNAP4, BTNL2, PCDHGB4, RNF133, WFDC8, OR12D3, OIT3, ZNF511, C16orf78, ZACN, SERPINA7, APCS, FBXW10, TREM2, LCE3E, GAGE2C, KRTAP21-1, AMY1A, S100A14, KRTAP19-1, HEPH, HYAL1, HOXD4, NPBWR2, DPPA2, C1QB, SLC5A4, ZBTB46, SOX3, ADAM21, LGALS12, TNR, SYN3, PRRT1, CABP5, LACRT, LRRC25, BFSP2, CDH18, TRAPPC12, CNGA2, PATE2, FAABTP, LMTK1, OR2S2, HLA-DOB, MAGEB4, RPA3, CFHR5, KRTAP13-3, SIRPD, MYH4, UROS, HOXA4, CNGA3, SLURP1, RFPL3, SCGB1D1, CEACAM7, ACSM2B, ACOT13, ACSBG2, DCAKD, ADGRG1, ANKMY2, FYB1, SMIM7, GPX2, RNF113A, DEFB125, SHANK1, FXYD3, CST2, PTPN22, TINAG, C4orf50, PLA2G2D, AHSP, ODAPH, OR10A5, MS4A1, EPPIN, MS4A3, PPP3R2, HYLS1, ALAS2, UGT3A2, SEPTIN14, OTOA, AGR2, KCNK16, UBD, SULT2B1, TMEM156, CDH20, RIMBP2, HAS1, SEMG1, G6PC2, FAP, BBOX1, GPR15LG, SALL3, PDILT, SIGLEC7, MZT2B, PRLHR, PCP4, OR10J1, MCHR2, GML, TM4SF1, ACAP3, RIT2, MAGEB6, FCN1, TMEM175, PTPN20, DDX49, GPR87, SPAG11B, MAPK10, SCGB1D2, HSPB6, DEFB129, KLHL6, TBC1D3C, CST1, ZNF606, LGALS8, MFRP, TIMM17B, UNC93A, TRIML1, NID1, OPN4, CD28, OR10H3, SPAG6, REG3G, NMUR2, IQCF2, NOS3, MAP3K14, APBA3, FTHL17, ATP4A, KRTAP15-1, NLRP9, GAGE4, OTUD7A, SLAIN1, STATH, ACOT11, RAB24, FCRL2, GPR55, BCL2L14, TGM3, TREML1, PRSS55, OR1D2, FSHB, MYH1, KIR3DL1, GAL3ST1, CEACAM4, BANF2, STMN2, APOL5, CA1, PRDM11, HTN3, TMPRSS11F, GJA10, KRTAP10-8, TRPM6

Column: pone.0120361.s003.xls-Sheet1-READ
Caption: KIRP, 53 genes in LUAD, 508 genes in LUSC and 701 genes in READ (**S3 Table**)  The list of differentially methylated genes.(XLS)  Click here for additional data file
Genes (658): UBL4B, DYDC2, DBNDD1, UGT3A2, PAX4, TGM2, RHO, ZNF177, MRGPRX2, HKDC1, GRIA2, KRT79, GSDMB, ACR, BRS3, STRC, POU3F4, PSORS1C2, DPP6, CFHR5, ARSL, ELMOD3, CABP5, LILRA3, BDNF, CCL20, EDA2R, SEMG1, CHRDL1, MUC13, COL9A1, SLC12A1, PLP1, SERPINB2, ZSCAN5A, LMNTD1, NGB, TNS4, SSUH2, TAP1, MRGPRX1, DEFB103A, IL25, SERPINB10, OR10H3, CASP14, OR6A2, ZNF280A, CHRNB3, DEFB125, GML, IFNA21, ITIH6, MYH1, OPALIN, CAMKK1, NPBWR1, DNAJB8, CCL1, KLRC1, FFAR3, SULF1, HBE1, SLC22A6, SGK2, AKNA, REG1A, CPXM2, ACSM2B, MTM1, ST6GALNAC5, NALCN, TMPRSS9, PAPPA2, SCNN1B, FCGR1A, GYPA, OR2B6, CARD14, PXT1, SOX3, GALNT17, SLC11A1, POSTN, WNT16, LDHAL6A, C1QB, PAEP, MTNR1B, PYDC2, CATSPERT, ATP2B2, PTN, CD28, SCN9A, BCOR, BMP10, NTM, KRTAP15-1, NIBAN3, TRAPPC12, NKAIN4, F10, TCN1, SYNE3, ACE2, HBB, PDILT, GABRG3, PCP4, TAAR1, TMEM139, ATP1A2, ASB17, LRIT1, MSLN, SHANK1, GRIN2A, CHAT, FMNL1, DEFA1, ZIC1, LRRC3B, C5AR2, BFSP2, SORCS1, ENPP6, FFAR1, HOXC13, MPDZ, OR7A5, POP1, PCDHB3, PGK2, SST, ITGAD, ALAS2, PCDHB15, ACP4, FLG, FCN1, KRT20, NPRL3, TMEM129, GYPE, S100A14, KRTAP19-1, CD163, TAS2R1, ST8SIA5, CCL3L3, GRM4, TRPM6, CIMAP1D, SLC4A1, ACMSD, TAFA4, CDA, ADGRA1, SLITRK1, LCE3C, PCDHB2, ACOT11, NPR2, MSC, TYRP1, CES1, LCE3E, STMN4, PDE4B, ZNF606, SALL3, CIDEA, KRTAP13-3, OR10A5, KIR2DL1, DEFB106A, OR12D3, IL1R2, ADCYAP1, COL4A1, ZNF75A, QRFPR, WDR44, CEACAM1, CMKLR2, ADAM7, CHRNA6, GPR26, ADCYAP1R1, PCDHGB4, CES5A, KRTAP21-1, DNAAF1, OR1G1, CXCL9, MFRP, TRIML1, BBOX1, FCGR3B, TP63, PCDHB1, ACER1, OLIG3, PRSS2, HYLS1, C16orf78, TFDP3, EXOC3L2, XDH, ADGRE1, SPRR1A, TPSAB1, TSSK1B, C14orf39, DLGAP4, DDX49, SPRR2A, PSG4, GRAP, BHLHE40, CCK, RAB11FIP4, CHRNA1, CCL18, RFPL3, GPR152, MS4A3, OR10J1, INSL4, ANXA4, AMDHD1, PRSS55, CPXCR1, CST11, PRDM7, SPRR1B, HLA-DQA2, IFNA8, SMR3B, KCNS2, GPR83, ODAPH, TMPRSS11B, DEFB118, XCR1, CNGA2, DCD, PIPOX, MMP26, IFNA17, TRIM31, HNF4A, USP6, CYP4Z1, ZP4, CFAP107, JAKMIP3, VWA5B1, PCDH11X, PSG1, TNR, CD80, ACSS3, EVC, TNFRSF25, MYOT, PABPC3, MYL1, WFDC12, FAM9B, SCN4B, MSH3, TMPRSS3, RNF126, GYS2, TRIM51, PCDHGA12, DNAI1, LGI1, REG3G, DPPA2, SERTM1, TNFSF8, SH2D1A, OPN4, OR1D2, IRS4, ADAM21, SMN2, IL2RG, TPSB2, HNF4G, LMX1A, EPX, SIGLEC9, RBM46, POPDC1, ACKR1, RNF24, CCDC27, TSPAN4, TRIM74, ALOX12, LYZ, SPAG6, PRB2, MOS, UNC5C, TRPM8, BANF2, KLRB1, PRSS1, PTGFR, CLXN, CATSPER2, TEKTL1, SCN4A, IGSF21, FHL5, RAB34, FOXE1, DLC1, LUM, VWC2, USP54, RCHY1, SMCP, ARHGAP15, CFAP44, CPN1, TRPV5, SLC24A5, GPX2, ITIH2, ABCA8, OLIG2, STMN2, SLC4A11, CPA3, TERF2IP, TLR7, OTOA, DNAAF4, HTRA4, SRC, MIA, TMEM215, PVALB, SERPINA4, KRT27, DPYSL4, SLC32A1, TRPC6, TCERG1L, RIPOR2, FAM135B, RXFP3, TMEFF2, ADAMTSL3, FPR1, IL22, SIRPD, GAPT, CD300E, CBY2, SIGLEC7, TRIM48, KRTAP22-1, LCE1E, AHSP, MBL2, SLC16A7, FEZF2, ZNF436, OR5V1, KRT6A, PLAC1, PGLYRP2, LDOC1, LILRB1, OLAH, PPM1K, RNASE2, POU4F3, LCN1, TMEM52B, DEFB105A, LACRT, ZNF536, MAGEA12, GRM1, CYP1A2, RAX2, NRG1, RTL9, GPR84, NOTCH4, ANKRD1, CNGB3, ALOX12B, SPARC, SEPTIN14, STK31, GLYAT, PRTN3, ATP4A, TNFRSF8, LRRC41, FCGR3A, CD86, ENTPD1, DEFB119, FMO1, ATP6V0D2, NDN, CTNNA3, ZIC3, GIP, CDC45, SOX1, MMP7, KRT33B, MPI, SLAMF7, APOL5, GPR87, SH2D2A, SLC5A4, NR1I3, KCNJ1, NHLH2, CLEC5A, KRTAP9-3, SALL1, KRT28, DTX1, IMPG1, CPO, PEG3, IL26, MAGED4B, ZSCAN31, CSTA, CLEC12A, SLIT2, ZNF157, MXRA5, SDC3, ADGRG3, SCGB1D1, C2, ABCA9, MCHR2, HTN3, MYF5, AMPD1, RHAG, TGM4, CRISPLD2, CST2, C3orf22, C4orf50, TREM2, KCNQ5, TMCO5A, CLEC4M, KCNK16, LILRB5, ANKRD45, MSR1, SETBP1, SLC36A2, ALKBH1, ZBTB46, CYP2F1, CLEC4D, IYD, ZBTB7B, TNNT2, FOXD4L1, GPSM1, PLCL1, ATP6V1G3, KCNA4, KCTD1, DMRTC1, NXNL1, MAPK4, UCN, ANKDD1A, SCGB1D2, UNC5D, C8A, TMEM134, KCNC2, COL17A1, MOG, AP3S2, IQCF2, SPRR2D, CXCL11, LCE4A, KCNK18, CEL, OR1A2, METTL4, ARMC3, STAP1, TMPRSS11F, CSF2, KCNK3, SHANK2, ZBTB32, PARVG, MGST1, DEFB129, CYP11B2, CLEC18A, SCN7A, UBD, SPINK7, ECRG4, TMEM179, LGALS4, PRAMEF2, ELANE, FGF10, A2ML1, MMP10, CBFA2T3, FCRL1, ZNF560, KRTAP13-4, C8G, STATH, PSG3, CCL13, CYP11A1, GBGT1, MLN, CPS1, AGR2, RDH8, CD53, DEFB126, NID1, ZNF80, LCE1C, FTHL17, SIRPB1, CYP26C1, GSTA3, PCDH17, KLHDC7B, ARHGDIB, TUB, FSHB, KLK9, TMEM43, SYN3, APOA2, KRT14, EFEMP1, KRTAP20-2, GPR42, ZNF454, SCO1, APCDD1L, NPBWR2, ZNF43, TRIM49, IFNA1, PANX3, TTN, UROS, SEC31B, PCDHB5, MAS1L, LCN15, ESRRB, FILIP1, HEPH, CSAG2, DNAJB1, MMP20, NUP50, GC, MAGEB6, C5AR1, CYGB, ART1, CCL8, CYP11B1, RNASE3, USH2A, ACSL5, SRD5A1, SSX4, BPI, OR3A3, PRLHR, LRFN5, PATE2, GPR143, TEX13B, IPCEF1, SLC36A3, C1QTNF9, NMUR2, CHODL, GYPC, IFNG, CNTNAP4, IGK, POLL, CD1B, INS, UNC5CL, TMED6, SPIC, LPAR3, SRRM3, PTPN20, MSMB, IL23A, POLR3H, GALNTL5, GJA10, OR51B4, CD209, TFR2, ADGRG7, GZMK, BHMT2, ABCB5, MAFB, PCOLCE, TRIM42, SIM1, CYP2C18, RFPL1, TBC1D3C, VTN, LTF, HBG2, ZNF610, COG8, KIR3DL1, BPIFB3, MACROH2A1, CST1, ZNF449, GLI2, CPA1, FGF6, GAL3ST3, HS3ST2

Column: pone.0120361.s004.xls-Sheet1-ANKRD45
Caption: and 701 genes in READ (S3 Table). The union of the DMGs was 1,318 (**S4 Table**)  The list of genes for bidirectional hierarchical clustering analysis.(XLS)  Click here for additional data file
Genes (1255): NR1I3, MAGEA6, SOAT2, GAL3ST3, TMEM154, FEZF2, TRPV6, KRTAP22-1, HOXB2, PLA2G2D, ATP6V0D2, KCNA4, GLI2, BCL2L14, AMT, NLRP9, ECEL1, IL26, CTNNA3, UTS2B, ZNF512B, GYPA, ZNF560, QRFPR, APOA2, KCNJ12, DBH, IPCEF1, FGF6, HSPB6, TMEM204, MRGPRX2, CSAG2, CLCNKB, DEFB126, CES5A, A2ML1, MSR1, TPO, CYGB, ACSL5, NGB, RAB11FIP4, EXOC3L2, SYTL1, AHSG, BARD1, ADCYAP1R1, ELSPBP1, LRRC74A, GAGE2C, ASB5, NTF3, MYF5, TAS2R1, MSMB, CASP14, MRGPRX3, KRTAP10-8, BTNL2, SPP2, CYP11B1, ZNF438, HLA-DQA2, CLEC5A, C1QB, HAS1, PCDHB3, SPAG16, CSTA, CLEC18A, ANKMY2, GPR15LG, ACP3, LCE3C, ARID3A, LGALS4, RXFP3, OR2B6, UNC5CL, AP3S2, TGFBR1, SSX4, C2CD2, USP54, OGDH, MOCS1, CXCL1, PABPC3, TRPM6, LCN1, PZP, CNGA1, TAS2R13, LGALS12, FGF10, VPREB1, RIMS3, SNCG, RUNX1T1, UNC13D, TAS2R8, SLAIN1, FAM124B, APCDD1L, GNA13, PCDHB15, MYL1, FCRL1, BPIFB3, FAM222A, LGALS14, CRISPLD2, GAGE4, KRTAP21-1, SLC32A1, ZBTB46, REG1A, MTM1, PTPN20, SLC8A1, PGK2, APCS, ZNF43, FSHB, ZBTB32, CHAT, TMEM52B, KRTAP6-2, TNFAIP2, FGF16, GUCA1A, FOXE1, HECTD4, STON1-GTF2A1L, HOXB1, DNAJA4, BFSP2, FAM193A, TRPM8, PDILT, HTRA4, IL37, CD163, RXFP4, SMIM7, OR2S2, ACVR1, SOX15, CD86, IGF1, DNTT, IL36R, KCNJ2, RETNLB, PARVG, DDR2, CCL3L3, MKRN3, PAX5, CEACAM1, ITIH6, TAFA4, S100A2, CSF2, IRS4, PPP3R2, HNF4G, TMPRSS9, OR2H1, MYH1, B3GNT5, COL3A1, HLA-DOB, CST7, CYP11B2, INS, MSH3, CDH20, LAMB3, TMEM40, AMDHD1, MPDZ, USHBP1, CST11, CD37, OBP2B, KRT26, MASP1, FMO1, KRT6A, ZNF157, BMP10, CD300LF, HCAR3, ID4, TEX13B, CYP2C18, MAP3K14, ADGRG2, AGR3, ASF1A, KCNK3, SRD5A1, CD28, NDN, TMEM88, DEFB119, PTPN22, GPD2, PSG1, KRT14, SERPINA4, GAL3ST1, ACOT11, LGALS8, SCGB1D2, ACR, LCN15, SLC22A6, RIT2, MUC15, HKDC1, KCNQ5, MIA2, SCN4A, KRTAP19-1, FCGR3A, ERP27, HYI, CFHR5, VPS52, ZSCAN5A, CST2, PAQR6, NHLH2, C6, GJA10, PRDM11, CCL8, ANKRD33, ENPP6, OR51B4, TAAR2, HBG2, EBF1, PDYN, REG3G, SLC39A2, PTN, KRT81, TINAG, KLRB1, KRTAP9-3, PIPOX, SNRPA, PSORS1C2, MAP3K7CL, CDX2, AOAH, OR1G1, FGA, S100A14, KRT28, PLAC1, EPHX1, C1QTNF9, SRRM3, PATE2, MAS1L, LILRA3, TMEM139, PLEKHB1, MAGEC1, ACSBG2, REEP6, DEFB105A, CBLN1, PRTN3, FTHL17, CBLC, ZNF117, ADCYAP1, SIGLEC9, HS3ST2, ACSS3, GYPC, SIM1, AMPD1, COG8, LPAR3, TAP1, LRRC25, ANGPTL1, IYD, ADGRG3, GBGT1, SERTM1, KRT4, DEFB125, TM4SF1, RNF126, THOC6, FPR1, NXNL1, FES, ENPP2, NIBAN3, XCR1, POU3F4, ATP6V0A4, CNGA3, KRT15, HNF4A, AFF3, WFDC12, TEKTL1, ENPP3, KRTAP19-5, LCE5A, FUT5, NPR2, GGT6, NUS1, CPA3, WNT16, TP63, TMEM184A, MMP14, ADAM29, CD53, CYP1A2, LILRB5, FHL5, MFAP4, MRGPRX1, TSPAN8, TSSK6, HOXD4, RAI2, LRRC3B, KCTD1, SEPTIN10, IFNA8, ACOT13, ECHDC3, FBXL22, TGIF2LX, KCNE3, NFAM1, MGAT4A, AMY1A, CLC, FCGR3B, GPR142, FCN1, RPA3, CHRNA1, SHANK2, TSPAN4, GSDMB, OLIG3, ZNF511, NLRP11, CHRDL1, MAGEA3, ADGRG7, DNAJB1, KRTAP20-2, SLC17A1, ISG20L2, PHF20, IGSF21, CARD14, DTX1, FAABTP, TCL1B, CD80, NODAL, NR0B2, LIPE, DLGAP4, DCD, TFAP2B, BPI, LACRT, HBE1, SERPINA7, CFI, TNFSF18, FURIN, PCDHB1, CIDEA, RIPOR2, SLC6A13, ZNF80, ACAP3, LCP2, DEFB103A, MS4A3, FOXD4L1, FASTKD3, LRIT1, DNAJB8, KLHDC7B, AKR1C4, SLC44A2, PCDH11X, MUC13, CD200, PRAME, AHSP, ZC3H7A, OR5V1, TBC1D3C, ZNF536, ANXA4, PRAP1, STK31, ITIH2, ACSM2B, ADIG, HDC, GALNT5, COL17A1, MXRA5, TMPRSS15, GNE, ZNF606, CCDC81, LRFN5, NID1, CFAP46, ITIH3, SEC31B, KRT79, GJB7, FXYD1, NR1H4, ZNF280A, SRC, TPSB2, HCK, S100A10, LCE3E, C8A, IFNG, CCDC70, PTGFR, UGT3A2, CP, TIMM10B, ALKBH1, UNC93A, ZACN, OR7A5, OR3A3, KCNK16, STK32B, H2BC11, ADGRA1, SLC11A1, FSD1, TAAR6, NR5A2, IFNA1, JRK, KLK3, CPN1, SPARCL1, TCN1, ACTG2, GSTA3, CRTAM, GALNTL5, NUP50, SIGLEC1, LIN28A, CHODL, DKK4, G6PC2, GPR42, POF1B, CES1, GABRB1, ZNF480, TMEM129, ATP2B2, HEPH, ERAS, EVC, SCN7A, IL4I1, LYZ, GC, ACP4, WFDC9, ACE2, CXCL9, ZNF366, PRLHR, DNAJB13, SPINK7, PRSS2, TMEM156, S100A16, SLC22A9, GYPE, CALHM4, LTC4S, LCE1C, MUC5AC, GNRH2, KIR3DL3, LRRC17, FAP, TANK, CD1C, MBTD1, TLX2, KRT27, LSP1, KCNJ13, ZNF593, CNR2, MMP10, PHB2, CEACAM7, TMEM100, OPN4, STMN2, MT1G, PPEF1, SRARP, SERPINB10, POLL, KRT33B, TIGD5, FAM167B, LYG1, MAPK10, ZNF280B, RANBP1, NDUFA8, IL34, TMEM116, CNGA2, TAAR8, GFAP, GPX2, EVI2A, GJB5, IRAG1, TMEM207, DEFB129, HLA-DRB5, RAB24, MAGEA12, SPARC, CRYGD, GTSF1, SLC4A1, RBBP8NL, BBOX1, EFEMP1, ENTPD1, IGK, TICAM1, GALNT8, RNF113A, MYOT, DYNC1I1, KRT6B, BICRAL, MED22, ECM1, PNLIP, ATP4A, DMRTC1, FBXO2, CLPS, G6PC1, PODNL1, CEACAM4, DDX49, SPINK2, KLK9, MAFB, TREML1, MYH4, GRIN2A, POPDC2, B3GALT1, ADAMTSL3, SELENBP1, ST6GALNAC5, CPXM2, DNAH5, MAPK8, KCNK18, ESRRB, GYS2, SULT2B1, GIP, TRPC6, POSTN, GCSAML, TTN, CCDC27, METTL4, HOXA3, FBXW10, OR2F1, FAM110A, ECRG4, SLC36A2, SPDEF, MUC17, CBFA2T3, SLC28A1, UNC5D, ATP6V1G3, RIN2, TRIM51, SLC38A4, ABCA8, AGR2, SLC22A11, PRRT1, NTM, OR10H3, KLRC1, DNAI1, LY9, TRIP6, TREM1, PSG4, TGM4, DEFA1, LILRB1, BHMT2, C3, PRSS1, PHYHD1, CDH18, GPR84, ACMSD, LYST, KCNC2, HTN3, SMN2, PMP2, SMCP, TNFRSF25, HYAL2, EVA1A, NNMT, OTOA, TFR2, ALAS2, ZDHHC11, GRAP, CAMP, SHANK1, NPBWR2, SYNGR3, TGM3, APOBEC3B, PCDHB2, PFDN2, OR1D2, CD69, TAAR1, ASAH2, GPR152, ARSL, NPBWR1, SLC4A11, SPAG6, PAX4, CUL7, CFAP44, WASF3, APBA3, ZBTB7B, DNAAF4, SLC20A2, F7, BPIFA1, CD84, C4orf50, POPDC1, SCN9A, TMEM175, HOXA4, KLK15, TNFRSF8, KCNH5, OLFM2, H2AC6, PLCL1, EPPIN, HTR2B, ZNF454, TNFSF8, VTN, XDH, LMNTD1, TMPRSS3, GZMK, AKNA, TRIM48, JAKMIP3, KRT24, CNGB3, SCO1, TMEFF2, SHOC1, SDC3, FAM91A1, USH2A, MAGEA8, CLEC4M, IFNA17, IFNA21, NUMA1, TNNT3, SLC10A4, ST8SIA5, TMED6, KIR3DL1, CLDN16, CATSPER2, CAMKK1, HYLS1, PLXNB1, VAMP5, F10, GRM1, ATP4B, TFF1, DEFB106A, NBPF15, EPX, ACKR1, MAS1, ZIC1, PDE4A, C8G, PCBP3, COL9A1, SLC5A4, BTC, DNAAF1, MMP26, IL18, CPS1, SEMG2, LILRA1, DPP6, GPR87, SLC25A18, NEBL, TRIM74, BLZF1, ODAPH, TLR7, PPM1K, SYT3, PAEP, CDC45, TAS2R60, DLC1, NOTCH4, TCL1A, COG2, XAGE5, CD1B, KRT39, SOST, ARHGDIB, CCL13, RCHY1, TSPAN18, UROS, EMILIN1, GML, TGM2, ALDH8A1, ITPRIP, PSG3, LEFTY2, SCGB1D1, ALOX12, UNC5C, UGT2B7, FCGR1A, SSUH2, FMR1NB, COLEC10, ALOX12B, CIMAP1D, LCE4A, MTSS1, PLEKHS1, ACER1, KIF12, CIMAP2, UBD, MLN, CHRNA6, STAP1, TRIM49, MORC1, TEX29, ARHGAP15, GPLD1, CDH4, TMEM179, CHI3L2, SLC49A3, ADAMTS4, STRC, TMPRSS11B, OR5I1, TRAPPC12, CD300C, SPRR2D, BDKRB1, DPPA2, FFAR3, MAGEB6, WDR44, BCHE, PGLYRP2, CD248, OTUD7A, CMKLR2, TRIM42, RBM46, DPYSL4, BCAS1, KCNJ1, LDHAL6A, CDA, OR8B8, CXCL11, ACOX2, MZT2B, PLAAT5, GPSM1, BDNF, IL22, CX3CL1, KRTAP19-2, PYDC2, OPALIN, HOXA10, GABRG3, CTSK, CST1, FAM9B, ZIC5, SPRR2E, RAG1, GRM4, ABCB5, ART1, TMEM215, CCL1, ZNF502, BRS3, HLA-DQB2, VWC2, MAGEB4, SIRPD, TERF2IP, NPRL3, TMC8, SIRPB1, RNASE3, ADAM7, CYP26C1, CLEC1A, CCL14, SURF2, CA1, CPXCR1, PCDHGB4, ATP1A2, MMP7, RFPL3, CYP4Z1, C22orf15, SPAM1, ADIPOQ, CRNN, POLR3H, HYAL1, TRIML1, ANKRD1, C19orf33, LSMEM1, PROX1, PDE1B, C3orf22, YPEL4, FOXRED2, CCL20, LGI1, LMTK1, PLEK, C16orf78, UGT1A6, ZSCAN31, IL25, SYN3, PXT1, MOBP, S100A8, LIMS3, SEMA4A, GPR83, SYNE3, SLURP1, RNASE2, ANXA1, HBB, EGF, DBNDD1, BANF2, TCERG1L, KLHL6, DEFB118, DSC1, FAM135B, C22orf23, ZIC3, BHLHE40, C1QTNF7, FILIP1, GCNT3, SOX1, MS4A12, PCOLCE, CHRNB3, SPIC, CYP11A1, HSD17B6, CATSPERT, LTF, KRTAP13-4, CAPSL, S100A3, KCNE2, FGFR1, NPVF, APOBEC3A, CCDC89, LRRC7, GATAD2B, CDH5, ZNF177, CPA1, DNASE1L2, C2, XAGE3, WFDC5, NUCB1, PVALB, CROT, TMEM134, MEOX1, LCE2A, SOX10, SETBP1, MSLN, C5AR1, CEL, EIF4E, RDH8, CCK, SGSH, MAPK4, EDA2R, TSPAN32, ZNF436, STATH, GLIPR1, NAPSA, ZP4, ISLR, MYL4, ELANE, CD209, TAGLN, CALN1, KBTBD4, INSL4, GPR143, ZNF449, NEURL3, CLIC3, KRT20, KIR2DL1, TREM2, CAMK2A, TUB, CNTNAP4, AGXT2, ITGAD, CD40, SGK2, PRDM7, MAMDC4, CPO, RTL9, FFAR1, RS1, NMUR2, RNF24, IQCF2, BATF, MIA, GPR26, ZNF75A, NDP, SERPINB2, TIMM17B, PROK1, POP1, SIGLEC7, RAX2, WFDC8, FBXO17, TMEM11, ZDHHC16, TNR, TMEM43, PLA2G2A, CAVIN2, KRTAP15-1, HOXC13, GGT5, TMPRSS11F, MARCHF1, PRKG2, CRCT1, CBY2, SPRR1A, CLDN19, MYO16, PRB2, ADORA1, TSSK1B, PCDH17, DEFA3, RAB34, FSCN1, SH2D1A, TMEM176A, CLEC4D, LDOC1, IL36G, TYRP1, MS4A4A, LCE1E, TRIM29, SCNN1B, SORCS1, TNNT2, SLC24A5, POU4F3, MOS, VWA5B1, FYB1, PTPRS, SALL1, MACROH2A1, WHR1, USP6, LRRC41, IL1R2, ANKDD1A, MGST1, ASB17, MEP1A, ZNF610, CLEC12A, SEMG1, PCDHB5, IL23A, HSD17B2, XAGE2, SACK1A, SPNS3, GAPT, UBL4B, MCHR2, MAGED4B, SLITRK1, STXBP6, MFRP, ABCA9, RNF145, MOG, NKAIN4, CMTM5, IL20, SLC36A3, FLG, FCRL2, ZKSCAN7, TFDP3, IL2RG, GJD4, OR10A5, MMP20, FCMR, SCG5, GNG4, SST, ELMOD3, RIMBP2, SPAG11B, C14orf39, PCDHGA12, CFAP107, SOX3, S100A12, TM4SF5, SCN4B, PDE4B, SLIT2, GPT, AKR1C2, B4GALT6, TMEM138, FMNL1, SLC5A12, SLC12A1, UCN, KCNS2, CYP2F1, MLC1, MMRN2, HPGDS, SPRR2A, SLITRK3, OR12D3, COL4A1, IL11RA, TRAM1, CLXN, FXYD2, TMEM59, PRSS55, KRTAP13-3, PAPPA2, KRT8, ADGRG1, SLC13A1, PNLIPRP1, OIT3, MPI, DCAKD, RHO, ASB16, TMCO5A, OLAH, MTNR1B, DYDC2, GRM8, TRIM31, ARR3, SEPTIN14, RFPL1, LUM, SPATA21, WFDC10B, PLP1, CCL18, GRIK5, PANX3, MAGEA9, FGD4, OLIG2, NALCN, TPSAB1, GPR55, FXYD3, MS4A1, DISP1, MBL2, CCDC47, KLK11, STMN4, SCN3B, GLYAT, CLRN3, PCP4, ARMC3, RDH5, RHAG, BCOR, CABP5, TNMD, OR7C2, SMR3B, ANXA9, CEP76, OR1A2, GRIA2, ADAM21, SH3TC1, PTPN5, ADGRE1, SGMS2, SALL3, DCST2, C5AR2, PLEKHA6, SLAMF7, NOS3, BLK, CEACAM19, SH2D2A, NRN1, SLC16A7, PEG3, VANGL1, APOL5, KCNAB3, TRPV5, OR6A2, ANGPT2, YTHDC1, CD300E, GALNT17, NRG1, PRAMEF2, RNF133, VXN, SPRR1B, LARP1, TNS4, SLC38A10, IMPG1, SULF1, HOXD12, MSC, OR10J1, MAGEA1, CCL4, LMX1A
